Paper: PMC11853158
Gene lists read by software from the paper's tables and supplementary files (Rummagene). Names were converted to human gene symbols, whatever the organism studied; row order is not kept.

Column: biomolecules-15-00240.nxml-Table_2-USP_Name
Genes (9): USP19, USP10, USP1, USP36, USP5, USP32, USP7, USP3, USP20
